Gene lists read by software from the paper's tables and supplementary files (Rummagene). Names were converted to human gene symbols, whatever the organism studied; row order is not kept.

Genes (6): C2, C3, C4A, C5, C6, C7
Column: 12911_2020_Article_1209.nxml--Criteria; 12911_2020_Article_1209.nxml--Unnamed_0
Caption: The positive and negative ideal solutions are shown in the Table **7**  The positive and negative ideal solutionsC1C2C3C4C5C6C7

Paper: PMC7502023
